Gene lists read by software from the paper's tables and supplementary files (Rummagene). Names were converted to human gene symbols, whatever the organism studied; row order is not kept.

Genes (8): CCL20 EGF IL4 CCL5 IL2 IL17A IL10 IL6
Column: biomolecules-13-00995.pdf-1-Unnamed_0

Paper: PMC10296572
